Paper: PMC8052555
Source: Rummagene, which extracts columns of genes from supplementary tables. Genes are given as human symbols even where the study used another organism, and not in the table's order.

Column: 13578_2021_Article_588.nxml--Gene_name
Caption: expressed, among which 67% were down-regulated in response to HBV integration (Fig. 9a; Table **1**)  E3 ubiquitin ligases and deubiquitinases found to be significantly altered in response to HBV integrationCBX4HERC2HERC4HUWE1PPIL2UBE4BUBE3CUBR1UBR5UBR7CUL1CUL4ACCBL1ARIH1HLTFIRF2BP1IRF2BP2MARCH5MYCBP2NOSIPRBCK1RNF2TRIM24TRIM27TRIM26TRIM29TRIM32TTC33USP11USP36USP48USP28DUSP9DUSP11OTULIN
Genes (35): HLTF, RNF2, ARIH1, TRIM27, TRIM24, DUSP11, PPIL2, TTC33, MYCBP2, CUL1, CBX4, USP48, CUL4A, HUWE1, KYAT1, DUSP9, UBR1, NOSIP, USP28, TRIM26, HERC2, USP36, MARCHF5, UBE3C, OTULIN, USP11, IRF2BP1, UBR5, HERC4, UBR7, UBE4B, TRIM32, IRF2BP2, TRIM29, RBCK1
